Paper: PMC5549855
Source: Rummagene, which extracts columns of genes from supplementary tables. Genes are given as human symbols even where the study used another organism, and not in the table's order.

Column: v1.xml-Table_1-Gene
Genes (19): ARID1A, NF1, ATR, KRAS, HRAS, SDHB, SDHC, SDHA, LTK, SUFU, ARID1B, SDHD, BRAF, NRAS, ZNF217, PDGFRA, PRKN, FGFR1, KIT
